Paper: PMC7435065
Gene lists read by software from the paper's tables and supplementary files (Rummagene). Names were converted to human gene symbols, whatever the organism studied; row order is not kept.

Column: Table_1.xlsx-Supplemental_Table_6-Supplemental_Table_6_Number_of_SNPs_and_indel_detected_according_to_gene_and_variant_type; Table_1.xlsx-Supplemental_Table_7-Supplemental_Table_7_List_of_SNPs_and_indel_mutations_detected_in_Homologous_Recombination_genes_and_their_putative_functional_consequences
Caption: of SNPs and indel mutations, together with their putative functional relevance, is reported in **Supplemental Table 7**  List of SNPs and indel mutation detected in homologous recombination genes and their putative functional consequences  Click here for additional data file
Genes (22): ARID1A ATM ATRX BAP1 BLM BRCA1 BRCA2 BRIP1 CHEK1 CHEK2 FANCA FANCD2 FANCE FANCF FANCG FANCL NBN PALB2 RAD50 RAD51 RAD51B WRN

Column: fonc-10-01415.nxml--Gene_symbol; fonc-10-01415.nxml--Ensembl_ID
Caption: for which the mutational status of 24 genes involved in the Homologous recombination pathway (**Table 1**)  Summary of mutations detected in the 24 homologous recombination genes evaluated in the TCGA-BRCA datasetENSG00000117713ENSG00000149311ENSG00000085224ENSG00000163930ENSG00000138376ENSG00000197299ENSG00000012048ENSG00000139618ENSG00000136492ENSG00000149554ENSG00000183765ENSG00000187741ENSG00000144554ENSG00000112039ENSG00000183161ENSG00000221829ENSG00000115392ENSG00000020922ENSG00000104320ENSG00000083093ENSG00000113522ENSG00000051180ENSG00000182185ENSG00000165392
Genes (24): ARID1A ATM ATRX BAP1 BARD1 BLM BRCA1 BRCA2 BRIP1 CHEK1 CHEK2 FANCA FANCD2 FANCE FANCF FANCG FANCL MRE11 NBN PALB2 RAD50 RAD51 RAD51B WRN
